Paper: PMC9054762
Source: Rummagene, which extracts columns of genes from supplementary tables. Genes are given as human symbols even where the study used another organism, and not in the table's order.

Column: 42003_2022_3354_MOESM5_ESM.xlsx-Sheet2-gene_name
Caption: conserved RNA-binding domains but with different IDRs. In the manually curated list of RBPs (154**2**)  Supplementary Data 2
Genes (740): A1CF AARS1 AARS2 ABCF1 ACO1 ADAD1 ADAD2 ADAR ADARB1 ADARB2 ADAT1 AEN AFF1 AFF2 AFF3 AFF4 AGFG1 AGO1 AGO2 AGO3 AGO4 AKAP8 AKAP8L ALKBH8 ANG ANGEL1 ANGEL2 ANKHD1 ANKRD17 APEX1 APOBEC1 APOBEC2 APOBEC3F APOBEC3G APOBEC3H ARHGEF28 ASH1L ATXN1 ATXN1L ATXN2 ATXN2L AUH AZGP1 BAZ2A BAZ2B BCLAF1 BCLAF3 BOLL BZW1 BZW2 C2orf15 CALR CALR3 CANX CAPRIN1 CAPRIN2 CARHSP1 CARS1 CARS2 CAVIN1 CCAR1 CCAR2 CCNT1 CCNT2 CDC40 CDK5RAP1 CDK9 CELF1 CELF2 CELF3 CELF4 CELF5 CELF6 CIRBP CLK1 CLK2 CLK3 CLK4 CNBP CNOT6 CNOT6L CNOT7 CNOT8 CPEB1 CPEB2 CPEB3 CPEB4 CPSF3 CPSF4 CPSF4L CPSF6 CPSF7 CRYZ CSDC2 CSTF1 CSTF2 CSTF2T CTIF CWC27 CWF19L1 CWF19L2 DAZ1 DAZ2 DAZ3 DAZ4 DAZAP1 DAZL DCP1A DCP1B DDX1 DDX17 DDX19A DDX19B DDX20 DDX21 DDX23 DDX25 DDX28 DDX39A DDX39B DDX3X DDX3Y DDX4 DDX42 DDX43 DDX46 DDX47 DDX5 DDX50 DDX53 DDX59 DDX60 DDX60L DHX15 DHX16 DHX29 DHX30 DHX32 DHX33 DHX35 DHX36 DHX38 DHX40 DHX57 DHX58 DHX8 DHX9 DIMT1 DIS3 DIS3L DIS3L2 DNAJC17 DND1 DNMT3B DQX1 DUSP11 DYNC1H1 DYNLL1 DZIP1 DZIP1L EEF1A1 EEF1A2 EEF1B2 EEF1D EEF2 EEFSEC EFTUD2 EIF1 EIF1AX EIF1AY EIF1B EIF2AK1 EIF2AK2 EIF2AK3 EIF2AK4 EIF2S3 EIF2S3B EIF3C EIF3CL EIF3I EIF4A1 EIF4A2 EIF4A3 EIF4B EIF4E EIF4E1B EIF4E2 EIF4E3 EIF4G1 EIF4G2 EIF4G3 EIF4H EIF5A EIF5A2 EIF5AL1 ELAVL1 ELAVL2 ELAVL3 ELAVL4 ENDOG ENOX1 ENOX2 ERI1 ERI2 ERI3 ERN1 ERN2 ESRP1 ESRP2 EWSR1 EXOG EXOSC4 EXOSC6 EXOSC7 EXOSC8 EXOSC9 EZH2 FAM120A FAM120B FAM120C FARS2 FASTK FASTKD3 FASTKD4 FBL FBLL1 FBXO17 FDXACB1 FMR1 FRG1 FUBP1 FUBP3 FUS FXR1 FXR2 G3BP1 G3BP2 GAPDH GCFC2 GNL1 GNL3 GNL3L GPATCH8 GRSF1 GSPT1 GSPT2 GTPBP1 GTPBP10 GTPBP2 HABP4 HARS1 HARS2 HBS1L HELZ2 HEXIM1 HEXIM2 HNRNPA0 HNRNPA1 HNRNPA1L2 HNRNPA2B1 HNRNPA3 HNRNPAB HNRNPC HNRNPCL1 HNRNPD HNRNPDL HNRNPF HNRNPH1 HNRNPH2 HNRNPH3 HNRNPK HNRNPL HNRNPLL HNRNPM HNRNPR HNRNPU HNRNPUL1 HNRNPUL2 IFIH1 IFIT1 IFIT1B IFIT2 IFIT3 IFIT5 IGF2BP1 IGF2BP2 IGF2BP3 ILF2 ILF3 INTS11 INTS6 INTS6L IPO13 IPO5 IPO7 IPO8 IREB2 ISG20 ISG20L2 JAKMIP1 KAT8 KHDC1 KHDC1L KHDRBS1 KHDRBS2 KHDRBS3 KHNYN KHSRP LARP1 LARP1B LARP4 LARP4B LARP7 LCMT2 LIN28A LIN28B LONP1 LRRFIP1 LRRFIP2 LSG1 LSM14A LSM14B LSM6 LUC7L LUC7L2 LUC7L3 MAGOH MAGOHB MAZ MBNL1 MBNL2 MBNL3 METTL25B METTL2A METTL2B MEX3A MEX3B MEX3C MEX3D MIF4GD MKRN1 MKRN2 MKRN3 MOV10 MOV10L1 MRPL30 MRPL38 MSI1 MSI2 MTPAP MTRF1 MTRF1L MYEF2 N4BP1 NANOS1 NANOS2 NANOS3 NCBP2 NCBP2L NFX1 NOCT NONO NOP2 NOVA1 NOVA2 NPM1 NPM2 NPM3 NR0B1 NSUN3 NSUN4 NSUN5 NSUN6 NSUN7 NUDT16 NUDT16L1 NXF1 NXF2 NXF2B NXF3 NXT1 NXT2 NYNRIN OAS1 OAS2 OAS3 OASL PA2G4 PABPC1 PABPC1L PABPC1L2A PABPC3 PABPC4 PABPC4L PABPC5 PABPN1 PABPN1L PAIP2 PAIP2B PAPOLA PAPOLB PAPOLG PARN PARP1 PARP12 PARP4 PATL1 PATL2 PCBP1 PCBP2 PCBP3 PCBP4 PDE12 PEG10 PIWIL1 PIWIL2 PIWIL3 PIWIL4 PNLDC1 PNRC2 POLR2A POLR2B POLR2J POLR2J2 POLR2J3 PPARGC1A PPARGC1B PPIE PPIH PPIL3 PPIL4 PPP1R10 PPRC1 PPWD1 PRDX1 PRKRA PRP4K PRPF19 PRPF4 PRPF40A PRPF40B PRR3 PSIP1 PSMA1 PSPC1 PTBP1 PTBP2 PTBP3 PTGES3 PTGES3L-AARSD1 PUM1 PUM2 PURA PURB PURG PUS7 PUS7L QKI QTRT1 QTRT2 R3HCC1 R3HCC1L R3HDM1 R3HDM2 RAE1 RALY RALYL RANBP17 RANBP2 RANBP6 RARS1 RARS2 RAVER1 RAVER2 RBFOX1 RBFOX2 RBFOX3 RBM10 RBM11 RBM12 RBM12B RBM14 RBM15 RBM15B RBM23 RBM24 RBM26 RBM27 RBM3 RBM38 RBM39 RBM4 RBM46 RBM47 RBM4B RBM5 RBM6 RBM7 RBMS1 RBMS2 RBMS3 RBMX RBMXL1 RBMXL2 RBMXL3 RBMY1A1 RBMY1B RBMY1D RBMY1E RBMY1J RBPMS RBPMS2 RC3H1 RC3H2 RCL1 REXO4 RIGI RIOK1 RIOK3 RNASE1 RNASE11 RNASE12 RNASE2 RNASE3 RNASE4 RNASE6 RNASE7 RNASE8 RNF113A RNF113B RNF17 RNGTT RPL10 RPL10L RPL22 RPL22L1 RPL26 RPL26L1 RPL3 RPL36A RPL36AL RPL39 RPL39L RPL3L RPL7 RPL7L1 RPP25 RPP25L RPS17 RPS27 RPS27L RPS4X RPS4Y1 RPS4Y2 RPSA RPUSD3 RPUSD4 RRBP1 RRP1 RRP1B RTCA RTL3 SAFB SAFB2 SAMD4A SAMD4B SARS2 SCAF4 SCAF8 SECISBP2 SECISBP2L SERBP1 SETD1A SETD1B SF1 SF3B3 SFPQ SIDT1 SIDT2 SKIC8 SLTM SMAD1 SMAD2 SMAD3 SMAD4 SMAD5 SMAD6 SMAD7 SMAD9 SMN1 SNRNP200 SNRNP35 SNRNP40 SNRNP70 SNRPA SNRPB SNRPB2 SNRPF SNRPN SPATS2 SPATS2L SPEN SREK1 SRPK2 SRRM2 SRRM3 SRSF1 SRSF10 SRSF11 SRSF12 SRSF2 SRSF3 SRSF4 SRSF5 SRSF6 SRSF7 SRSF8 SRSF9 SSB STAU1 STAU2 STRAP STRBP SUGP1 SUGP2 SYNCRIP TAF15 TAF9 TARBP2 TARDBP TARS1 TARS2 TARS3 TCERG1 TDRD1 TDRD15 TDRD6 TDRD9 TENT2 TENT4A TENT4B TENT5A TEX13A TFB1M THRAP3 THUMPD2 THUMPD3 TIA1 TIAL1 TIPARP TLR3 TLR7 TLR8 TNPO1 TNPO2 TNPO3 TNRC6A TNRC6B TNRC6C TOP1 TOP3B TRA2A TRA2B TRIM21 TRIM25 TRIM56 TRIM71 TRMT10A TRMT10B TRMT10C TRMT2A TRMT2B TRNAU1AP TRUB1 TRUB2 TSLIG3A TSLIG3B TSLIG3C TST TUFM TUT1 TUT4 TUT7 TXNL4A TXNL4B TYW1 TYW5 U2AF1 U2AF1L4 U2AF2 UBA1 UBA52 UBAP2 UBAP2L UHMK1 UNK UNKL UPF1 UPF3A UPF3B UTP14A UTP14C VARS1 VARS2 WDR12 WDR5 WDR83 XPO7 YBX1 YBX2 YBX3 YTHDC2 YTHDF1 YTHDF2 YTHDF3 ZC3H12A ZC3H12B ZC3H12C ZC3H12D ZC3H4 ZC3H6 ZC3H7A ZC3H7B ZC3H8 ZC3HAV1 ZCCHC13 ZCCHC14 ZCCHC2 ZFP36 ZFP36L1 ZFP36L2 ZFR ZFR2 ZNF106 ZNF239 ZNF326 ZNF346 ZNF385A ZNF473 ZRSR2

Column: 42003_2022_3354_MOESM5_ESM.xlsx-Sheet2-representative_family_member
Caption: conserved RNA-binding domains but with different IDRs. In the manually curated list of RBPs (154**2**)  Supplementary Data 2
Genes (316): A1CF AAMP AARS1 AARSD1 ABCF1 ACO1 ADAD1 AEN AFF1 AGFG1 AGO1 AICDA AKAP13 AKAP8 ALKBH8 ANG ANGEL1 ANKHD1 APEX1 ARPP21 ASCC3 ASH1L ATG16L1 ATXN1 ATXN2 AUH AZGP1 BAZ2A BCLAF1 BTRC BUB3 BZW1 C2orf15 C6orf52 CALR CAPRIN1 CARHSP1 CARS1 CAVIN4 CCAR1 CCNC CDC40 CDK10 CDK5RAP1 CELF1 CIRBP CLK1 CNBP CNOT7 CPEB1 CPSF3 CPSF4 CPSF6 CRYZ CSTF1 CSTF2 CTIF CWF19L1 DAZ1 DAZAP1 DCP1A DDB1 DDX17 DDX19A DDX20 DDX21 DDX23 DDX28 DDX3X DDX60 DHX15 DHX36 DHX38 DIMT1 DIS3 DNAH1 DNAJC12 DNAL4 DNMT3A DUSP11 DZIP1 EEF1A1 EEF1B2 EEF2 EEFSEC EIF1 EIF1AX EIF2AK1 EIF2S3 EIF3C EIF3I EIF4A1 EIF4B EIF4E EIF4G1 EIF5A ELAVL1 ENDOG ENOX1 ERI1 ERN1 EWSR1 EXOSC4 EXOSC7 EZH1 FAM120A FARS2 FASTK FBL FBXO17 FMR1 FRG1 FUBP1 G3BP1 GAPDH GCFC2 GNL1 GNL3 GPATCH8 GSPT1 GTPBP1 GTPBP10 HABP4 HARS1 HDGF HELZ2 HEXIM1 HNRNPA0 HNRNPC HNRNPF HNRNPK HNRNPL HNRNPM HNRNPU HSPBAP1 IFIT1 IGF2BP1 ILF2 INTS6L IPO13 IPO5 IPO7 JAKMIP1 KAT5 KHDC1 KHDRBS1 KTN1 LARP1 LARP4 LARP7 LCMT1 LIN28A LONP1 LRRFIP1 LSM14A LSM6 LUC7L MAGOH MAZ MBNL1 METAP2 METTL25 METTL2A MEX3A MKRN1 MOV10 MPST MTPAP MTRF1 NANOS1 NCBP2 NFX1 NONO NOP2 NOVA1 NPM1 NR0B1 NSUN5 NUDT16 NXF1 NXT1 NYNRIN OAS1 PABPC1 PABPN1 PAIP2 PAPOLA PARN PARP1 PARP11 PARP4 PATL1 PEBP1 PEG10 PIWIL1 PNRC1 POLR1B POLR2A POLR2J PPARGC1A PPIA PPIB PPP1R10 PRDX1 PRKRA PRPF19 PRPF40A PSMA1 PTGES3 PUM1 PURA PUS7 QTRT1 R3HCC1 RANBP17 RANBP2 RARS1 RAVER1 RBFOX1 RBM10 RBM11 RBM14 RBM15 RBM23 RBM24 RBM26 RBMS1 RBMX RBPMS RC3H1 RCL1 RIGI RIOK1 RNASE11 RNF113A RNF17 RPL10 RPL22 RPL26 RPL3 RPL36A RPL39 RPL7 RPP25 RPS17 RPS27 RPS4X RPSA RPUSD3 RRP1 SAFB SAMD4A SCAF4 SECISBP2 SETD1A SIDT1 SMAD1 SMN1 SNRNP35 SNRPA SNRPB SPATS2 SREK1 SRPK1 SRRM2 SRSF1 SRSF10 STAU1 SUGP1 TAF9 TARS1 TCERG1 TDRD15 TENT2 TENT4B TENT5A TEX13A THUMPD2 TIA1 TLR3 TNPO1 TNRC6A TOP1 TOP3A TRA2A TRIM21 TRIM25 TRIM45 TRMT10B TRMT2A TRUB1 TSLIG3A TXNL4A TYW1 U2AF1 U2AF2 UBA1 UBA52 UBAP2 UNK UPF3A UTP14A VARS1 WDR12 YBX1 YTHDF1 ZC3H12A ZC3H4 ZC3H7A ZCCHC14 ZFP36 ZFP62 ZFR ZMAT1 ZNF239 ZNF385A

Column: 42003_2022_3354_MOESM4_ESM.xlsx-Sheet2-gene_name
Caption: extensively studied and have become a working model of spatiotemporal control for many cellular functions**1**  Supplementary Data 1
Genes (336): A1CF AARS1 AARS2 ACO1 ADARB1 ADARB2 AFF2 AFF3 AGO1 AGO2 AGO3 AGO4 ANKHD1 ANKRD17 APOBEC3F APOBEC3H BZW1 BZW2 CARS1 CARS2 CCNT1 CCNT2 CELF1 CELF2 CELF3 CELF4 CELF5 CELF6 CIRBP CLK1 CLK2 CLK3 CLK4 CNOT6 CNOT6L CNOT7 CNOT8 CPEB2 CPEB3 CPEB4 CSTF2 CSTF2T DAZ1 DAZ2 DAZ3 DAZ4 DDX17 DDX19A DDX19B DDX21 DDX25 DDX39A DDX39B DDX3X DDX3Y DDX4 DDX43 DDX5 DDX50 DDX53 DDX60 DDX60L DHX15 DHX16 DHX29 DHX32 DHX33 DHX35 DHX36 DHX38 DHX57 DHX8 DKC1 DQX1 EEF1A1 EEF1A2 EEF2 EFTUD2 EIF1 EIF1AX EIF1AY EIF1B EIF2S3 EIF2S3B EIF3C EIF3CL EIF4A1 EIF4A2 EIF4E EIF4E1B EIF4G1 EIF4G3 EIF5A EIF5A2 EIF5AL1 ELAC1 ELAC2 ELAVL2 ELAVL3 ELAVL4 ENDOG ENOX1 ENOX2 ERI1 ERI3 ERN1 ERN2 ESRP1 ESRP2 EXOG EXOSC8 EXOSC9 FAM120A FAM120C FBL FBLL1 FMR1 FUBP1 FUBP3 FXR1 FXR2 GNL3 GNL3L GSPT1 GSPT2 GTPBP1 GTPBP2 HARS1 HARS2 HNRNPA1 HNRNPA1L2 HNRNPA2B1 HNRNPC HNRNPCL1 HNRNPF HNRNPH1 HNRNPH2 HNRNPL HNRNPLL HNRNPR IFIH1 IFIT1 IFIT1B IGF2BP1 IGF2BP2 IGF2BP3 ILF3 INTS6 INTS6L IPO5 IPO7 IPO8 IREB2 LARP1 LARP1B LIN28A LIN28B LUC7L LUC7L2 MAGOH MAGOHB METTL2A METTL2B MEX3B MEX3C MKRN1 MKRN2 MOV10 MOV10L1 MRPL2 MRPS11 MRPS17 MSI1 MSI2 MTREX NOVA1 NOVA2 NUDT16 NUDT16L1 NXF1 NXF2B NXT1 NXT2 OAS2 OAS3 PABPC1 PABPC1L PABPC3 PABPC4 PAPOLA PAPOLB PAPOLG PIWIL1 PIWIL2 PIWIL3 PIWIL4 POLR2J POLR2J2 PRPF40A PRPF40B PTBP1 PTBP2 PTBP3 PUM1 PUM2 PUS3 PUSL1 R3HDM1 R3HDM2 RANBP17 RANBP6 RARS1 RARS2 RBM10 RBM15 RBM15B RBM23 RBM24 RBM3 RBM38 RBM39 RBM4 RBM47 RBM4B RBM5 RBMY1A1 RBMY1B RBMY1D RBMY1E RBMY1J RBPMS RBPMS2 RC3H1 RC3H2 RIGI RNASE2 RNASE3 RPL10 RPL10L RPL22 RPL22L1 RPL26 RPL26L1 RPL3 RPL36A RPL36AL RPL39 RPL39L RPL3L RPL8 RPP25 RPP25L RPS11 RPS14 RPS27 RPS27L RPS4X RPS4Y1 RPUSD1 RPUSD2 RRP1 RRP1B SAFB SAFB2 SAMD4A SAMD4B SARS2 SETD1A SETD1B SIDT1 SIDT2 SKIC2 SMAD1 SMAD2 SMAD3 SMAD5 SMAD9 SNRPA SNRPB SNRPB2 SNRPN SRSF1 SRSF3 SRSF4 SRSF5 SRSF7 SRSF9 STRBP SYNCRIP TARS1 TARS2 TARS3 TDRD15 TDRD6 TENT4A TENT4B TIA1 TIAL1 TLR7 TLR8 TNPO1 TNPO2 TNRC6A TNRC6B TNRC6C TRMT61A TRMT61B TRUB1 TUT4 TUT7 U2AF1 U2AF1L4 UBAP2 UBAP2L UNK UNKL UTP14A UTP14C VARS1 VARS2 XPO7 XRN1 XRN2 YBX1 YBX2 YBX3 YTHDF1 YTHDF2 YTHDF3 ZC3H12B ZC3H12C ZC3H7A ZC3H7B ZFR ZFR2 ZRSR2
